Paper: PMC6951210
Source: Rummagene, which extracts columns of genes from supplementary tables. Genes are given as human symbols even where the study used another organism, and not in the table's order.

Column: IJO-68-39.nxml--Gene_symbol
Caption: 1, P = 5.49E-08, overexpression, and SOD2 (superoxide dismutase 2, P = 7.89E-05, overexpression) [**Table 2**]  DEGs specific in bacterial and fungal keratitisPFKFB3HK2SKAP2ERO1LHLA-BCASP5ACSL5AP1S2CMTM6ARRB2STX11FAM49BZEB2KLRB1CYB5R4RIPK2ADORA3TLR4HLA-FRILPL2CCL2UPB1LMNB1ARHGAP15PIK3CGC5AR1GAPTPLIN2GPR65CXCL16MPP 1ANXA3SIGLEC10OLR1DRAM 1LY96IL18RAPHIF1AHNRNPA3P1GNG2SIGLEC5CYP27A 1TMEM71PTGER4LAMC2IL10RASTEAP 1NRP 1EVI2ABIDCXCL2CMTM2EPB41L3VNN3GBP1SNX10S100A12CTSSPTPREKRT6CSLC16A10MXD1FYBGCANPLPIK3AP1HMOX1LILRB2EMR3HLA-DRB1IL6IL1AHLA-DRB5MS4A7KLF4LY86MATN2MYO1GNEK6NQO1PDXKPLEKHO1PMEPA 1PTPRORARRES2RASAL3S100A7S100A7ASBSNSLAMF9SOD2SPRR2DSPRR2FSPRR3STEAP3TM4SF19TMEM176ATNCTRPV2
Genes (97): ADH7, ADRB2, AGR2, AHNAK, AKR1C2, ANTXR2, ASGR1, BASP1, BATF, BMP4, BST2, C1QTNF1, CAMP, CCDC3, CCL22, CD34, CD74, CLDN5, COL1A1, COL22A1, COL5A1, COL8A1, COX7A1, CPXM2, CTSF, CTSZ, CXCL1, CXCL10, CXCL13, CXCL14, CYP26A1, DSG1, ELF3, EMX2, EPHX2, F10, FBLN5, FCGR1A, GJB6, GLT8D2, GPR68, GPRC5C, GPX2, GZMA, GZMB, HBA2, HBB, HBZ, HTRA1, IGFBP2, IL4R, IRAK2, IRX2, ISG15, ISLR, ITGB7, JAM3, KAZALD1, LAMB2, LCP2, MFAP4, MGP, MOXD1, MS4A4A, MT1X, NFE2, OLFML1, PDE4B, PDGFD, PDGFRL, PHGDH, PLA2G2A, PLEKHO2, PLSCR1, PRDM8, PRODH, PTGS2, RCAN2, RIPK4, RP2, SCNN1A, SERPINA5, SERPINF1, SETBP1, SLC43A3, SOX15, SVEP1, TCEAL2, TENT5B, TFPI2, TGM3, THNSL2, TMEM100, TOB1, WFDC1, ZMYND15, ZNF750

Column: IJO-68-39.nxml--Gene_symbol_1
Genes (91): ACSL5, ADGRE3, ADORA3, ANXA3, AP1S2, ARHGAP15, ARRB2, BID, C5AR1, CASP5, CCL2, CMTM2, CMTM6, CTSS, CXCL16, CXCL2, CYB5R4, CYRIB, EPB41L3, ERO1A, EVI2A, FYB1, GAPT, GBP1, GCA, GNG2, GPR65, HIF1A, HK2, HLA-B, HLA-DRB1, HLA-DRB5, HLA-F, HMOX1, IL10RA, IL18RAP, IL1A, IL6, KLF4, KLRB1, KRT6C, LAMC2, LILRB2, LMNB1, LY86, LY96, MATN2, MS4A7, MXD1, MYO1G, NEK6, NPL, NQO1, OLR1, PDXK, PFKFB3, PIK3AP1, PIK3CG, PLEKHO1, PLIN2, PTGER4, PTPRE, PTPRO, RARRES2, RASAL3, RILPL2, RIPK2, S100A12, S100A7, S100A7A, SBSN, SIGLEC10, SIGLEC5, SKAP2, SLAMF9, SLC16A10, SNX10, SOD2, SPRR2D, SPRR2F, SPRR3, STEAP3, STX11, TLR4, TM4SF19, TMEM176A, TMEM71, TNC, TRPV2, UPB1, ZEB2
